Paper: PMC7294133
Gene lists read by software from the paper's tables and supplementary files (Rummagene). Names were converted to human gene symbols, whatever the organism studied; row order is not kept.

Column: JCMM-24-6459-s003.xlsx-Supplementary_Table_2-Gene
Caption: tumour samples were high‐risk patients according to the COG Risk Group Classification System (Table **S1**)  Table S1‐S4  Click here for additional data file
Genes (90): LMTK2, PDGFRB, KIT, STYK1, ROR1, ABL1, TYK2, MST1R, ERBB3, EPHB4, DDR2, PTK2, FGFR4, EGFR, FGFR2, ROS1, NTRK1, PDGFRA, HCK, EPHA8, CSK, KDR, FYN, DDR1, MATK, EPHA3, MUSK, JAK1, NTRK3, EPHB6, MET, FGFR1, MERTK, ERBB4, IGF1R, EPHA4, LYN, NTRK2, SYK, FLT1, TEC, ITK, EPHB3, FER, YES1, RET, ERBB2, BLK, TNK1, BTK, PTK7, EPHA2, EPHB2, FLT4, TYRO3, SRM, TNK2, LMTK3, TIE1, LTK, ABL2, TXK, BMX, RYK, FRK, LMTK1, SRC, CSF1R, TEK, FGR, EPHA10, JAK2, LCK, FES, EPHA7, INSR, PTK6, EPHB1, INSRR, ROR2, ALK, PTK2B, EPHA1, AXL, JAK3, FLT3, FGFR3, EPHA5, ZAP70, EPHA6
